Paper: PMC9208207
Gene lists read by software from the paper's tables and supplementary files (Rummagene). Names were converted to human gene symbols, whatever the organism studied; row order is not kept.

Column: 12864_2022_8686_MOESM9_ESM.xlsx-DEG_LR-vs-HR_T0-Unnamed_1
Caption: genes in T12. Based on a significance threshold of FDR < 0.05, there were 6**9**  Additional file 9
Genes (49): PTGR1, MET, RRM2, LAMA4, CLGN, SCRN1, CDCA7, SPDEF, TTLL1, ITGB3, CD84, TMIGD3, KLK1, FAM124A, KANK1, EHD3, SMAD9, ARHGEF10L, ABO, LTBP1, RAB27B, OSBP2, CXCL12, SEMA3G, DCLK1, GPR82, FBN1, PTPN13, SULT1C4, TRIM17, CXCR5, RHOT1, FCMR, ARHGAP23, LRRC32, IL2RB, SOX13, FGD5, PER3, PPP1R15A, DNAH14, PHGDH, DNAH9, IL9R, COL26A1, NCMAP, PRSS53, MYO5C, RND2

Column: 12864_2022_Article_8686.nxml--Symbol
Caption: infestation and phenotype of interest were investigated among these lists and presented in Table **4**  Differentially expressed genes by tick infestation and host resistant phenotypeIL2RBITGB3CXCR5C18H19orf18LTBP1EHD3GPR82IL9RSEMA3GRAB27BBOLA-DRB2
Genes (9): LTBP1, IL2RB, EHD3, ITGB3, SEMA3G, RAB27B, IL9R, CXCR5, GPR82

Column: 12864_2022_Article_8686.nxml--Time_point
Genes (17): LAMA4, SMAD9, DCLK1, KLK1, CD6, RRM2, SLC25A5, KANK1, FBN1, COL26A1, LRRC32, OSBP2, DNAH14, DNAH9, ARHGAP23, FGD5, TMIGD3
